Paper: PMC6304693
Gene lists read by software from the paper's tables and supplementary files (Rummagene). Names were converted to human gene symbols, whatever the organism studied; row order is not kept.

Column: EVA-12-18-s002.xlsx-Лист1-Unnamed_5
Caption: to prepare features for further classification of 1,892,964 mutations in 18,716 proteins (see Table **S2**)  Click here for additional data file
Genes (26): ABCA12, ATP2A1, CLCN7, CSN2, F8, GART, GH1, IARS1, KDSR, KRT27, KRT5, LYST, MAN2B1, MITF, MSTN, MYBPC1, NAGLU, NHLRC2, PNPLA8, RABGGTB, RASGRP2, SLC35A3, SPAST, SUGT1, TBXT, TUBD1
